Paper: PMC9526519
Gene lists read by software from the paper's tables and supplementary files (Rummagene). Names were converted to human gene symbols, whatever the organism studied; row order is not kept.

Column: v1.xml-TABLE_2-Unnamed_1
Genes (22): AKT1 ALK BRAF CTNNB1 DDR2 EGFR ERBB2 ERBB4 FBXO7 FGFR1 FGFR2 FGFR3 KRAS MAP2K1 MET NOTCH1 NRAS PIK3CA PTEN SMAD4 STK11 TP53
